Paper: PMC7729705
Gene lists read by software from the paper's tables and supplementary files (Rummagene). Names were converted to human gene symbols, whatever the organism studied; row order is not kept.

Column: 12920_2020_839_MOESM3_ESM.xlsx-Lung-gene_name
Caption: heart, resulting in 17, 4, 21, 17, 8, and 10 genes, respectively (Additional file **3**)  Additional file 3. For 708 candidate SNPs, eQTL information obtained from GTEx V8 for 6 tissues, including the aorta, coronary artery, skeletal muscle, lung, and atrial appendage and left ventricle in the heart
Genes (13): ABO TAFA2 DPP9 CCR5 TRIM6 CXCR6 SLC66A2 MYO5A SURF1 ITPA NAPRT DDX1 HSBP1L1

Column: 12920_2020_839_MOESM3_ESM.xlsx-Heart_Atrial_Appendage-gene_name
Genes (6): TMOD3 WDR59 SURF1 ABO DDX1 SLC66A2

Column: 12920_2020_839_MOESM3_ESM.xlsx-Heart_Left_Ventricle-gene_name
Genes (8): SLC66A2 NAPRT SURF1 ABO TMOD2 WDR59 DDX1 ZNF667

Column: 12920_2020_839_MOESM3_ESM.xlsx-Artery_Aorta-gene_name
Genes (12): DPP9 NAPRT ABO DDX1 UPF3A NDUFA6 SLC66A2 TAFA2 TMOD3 CXCR6 TMOD2 SURF1

Column: 12920_2020_839_MOESM3_ESM.xlsx-Muscle_Skeletal-gene_name
Genes (18): NDUFA6 FYCO1 PARD6G TRIM5 ITPA ABO CXCR6 HSBP1L1 ZNF667 TXNL4A SLC6A20 NAPRT LYSMD2 SURF1 TMOD2 NEK11 CCR3 RBFA

Column: 12920_2020_839_MOESM1_ESM.xlsx-Genes-ABCA10
Caption: In our analysis, with a p-value threshold of 5 × **1**  Additional file 1. 144 genes identified based on the proximity of 708 candidate SNPs
Genes (126): TMOD3 LZTFL1 SNURF IL12A PLEKHA5 EFCAB13 ADAMTS13 GGCT ZNF582 TFF1 TRIM5 MYH1 CNTN6 NRBP2 MED9 NUDT16 ACTR1A LGI3 ZSCAN5A PTPRN2 ZC3H3 MAP10 TRIM6 PLEC KCNG2 SLIT3 OBP2B CCR9 SLC66A2 ZNF583 NELFCD TMPRSS3 MED22 ID2 MYH2 SLC2A6 CACFD1 PCNX1 C10orf120 UBASH3A ATP5F1E ZNF236 DMBT1 MAFA ABCA5 PRTN3 PTBP1 TRIM34 TSPAN12 DLGAP1 ZFHX3 TINCR SLC45A4 MN1 TRIM22 PANK1 TFF2 TPP2 CTSZ ZNF667 HSBP1L1 WDR59 MISP ABO CACNA1E PHYHIP LDB2 DNAAF9 SCG3 TFF3 TAFA2 SNX13 NOX4 ZNF471 CHRNA1 XCR1 SLC6A20 PRELID3B ZNF521 NFAM1 REXO4 C13orf46 SURF4 DPP9 SURF6 TMOD2 SUFU GATA4 MYDGF REEP4 ATRN RPL7A GPC6 EPPK1 LYSMD2 STKLD1 MYH4 NBAS SURF2 CXCR6 TXNL4A DENND3 PLPPR3 PUF60 DDX1 BACH2 PCDH9 SFTPC AZU1 RASA3 CALN1 FYCO1 SURF1 WWOX RRP7A NEK11 CHN1 KCNIP1 NOD1 BMP1 SMAD3 ITGB3 TANC1 ERC2 TUBB1 SNRPN
